Source: Rummagene, which extracts columns of genes from supplementary tables. Genes are given as human symbols even where the study used another organism, and not in the table's order.

Genes (28): AP2S1, ARF1, ARHGAP35, ATP6V0A1, DDX23, DSP, FBXW7, GIGYF1, GNB2, H3-3A, HNRNPD, KCNK3, MFN2, MIB1, MMGT1, MSL2, PRKAR1B, PRPF8, PSMC5, RAB14, SATB1, SPEN, SRRM2, TCF7L2, TFE3, U2AF2, UPF1, ZFHX4
Column: EMS114546-supplement-SuppTable3.xlsx-Table_S3-Symbol
Caption: removed, leaving 28 novel genes, with a median of 10 nonsynonymous DNMs (Fig. 1b–c; **Supplementary Table 3**)

Genes (15): CDK13, CSNK2A1, CTBP1, FOXP1, MAP2K1, MECP2, NAA10, PACS1, PACS2, PPP1CB, PPP2R5D, PTPN11, SHOC2, SMAD4, SRCAP
Column: EMS114546.nxml--Symbol
Caption: likely to be activating missense mutations, and should be less enriched for CpG dinucleotides. **Extended Data Table 1**  Recurrent Mutations. De novo single nucleotide variants with more than 9 recurrences in our cohort annotated with relevant information, such as CpG status, whether the impacted gene is a known somatic driver or germline selection gene, and diagnostic gene group (e.g. consensus). “Recur” refers to the number of recurrences. “Likely mechanism” refers to mechanisms attributed to this gene in the published literaturePACS1PPP2R5DSMAD4PACS2MAP2K1PPP1CBNAA10MECP2CSNK2A1CDK13SHOC2PTPN11SRCAPFOXP1CTBP1

Paper: PMC7116826
